Paper: PMC9962254
Source: Rummagene, which extracts columns of genes from supplementary tables. Genes are given as human symbols even where the study used another organism, and not in the table's order.

Column: ijms-24-03078.nxml--Atom_No
Caption: alkali metals and the theoretically calculated values using the DFT method are presented in **Table 3**  13C chemical shifts for mandelic acid and its alkali metal salts (in experimental 13C NMR spectra and theoretically calculated using B3LYP/6-311++G(d,p))LithiumCalc.C1C2C3C4C5C6C7C8
Genes (6): C6, C5, C3, C4A, C7, C2
